Paper: PMC4664757 (part 10 of 13)
Source: Rummagene, which extracts columns of genes from supplementary tables. Genes are given as human symbols even where the study used another organism, and not in the table's order.

Column: mmc1.xlsx-R15H9-Human_Gene
Genes (446): ABCA1, ABHD17B, ABITRAM, ABL1, ACER2, ACO1, ACTL7A, ADAMTS13, ADAMTSL1, AGPAT2, AGTPBP1, AIF1L, AK3, AK8, AKNA, ALDH1A1, ALDH1B1, AMBP, ANGPTL2, ANKS6, ANP32B, AOPEP, APBA1, APTX, AQP7, ARHGEF39, ARPC5L, ASPN, ASS1, ASTN2, ATP6V1G1, AUH, B4GALT1, BARHL1, BBLN, BICD2, BNC2, BRD10, BRD3, BRINP1, BSPRY, C5, C9orf153, C9orf50, C9orf72, C9orf78, C9orf85, CA9, CAAP1, CARD19, CARNMT1, CAVIN4, CCDC107, CCDC171, CCDC180, CD274, CDC14B, CDC37L1, CDK20, CDK5RAP2, CDKN2A, CEMIP2, CENPP, CEP78, CER1, CFAP77, CFAP95, CHMP5, CIMIP2A, CIZ1, CLTA, CNTFR, CNTLN, CNTNAP3, CNTRL, COL15A1, COL27A1, COL5A1, CORO2A, CRAT, CRB2, CTNNAL1, CTSV, CYLC2, DAB2IP, DAPK1, DCAF10, DCAF12, DDX31, DENND1A, DENND4C, DIRAS2, DMRT1, DMRT2, DMRT3, DNAI1, DNAJA1, DNAJB5, DNAJC25, DNAJC25-GNG10, DNM1, DOCK8, ECM2, ECPAS, EEIG1, EGFL7, ELAVL2, ELP1, ENG, ENTREP1, EPB41L4B, EQTN, ERCC6L2, ERMP1, ERP44, FAM120A, FAM163B, FAM219A, FAM221B, FAM78A, FANCC, FANCG, FBP1, FBP2, FBXO10, FGD3, FIBCD1, FKBP15, FKTN, FNBP1, FOCAD, FPGS, FREM1, FRMD3, FRMPD1, FRRS1L, FSD1L, FUBP3, FXN, GABBR2, GALNT12, GAPVD1, GARNL3, GCNT1, GDA, GFI1B, GGTA1, GKAP1, GLDC, GLE1, GLIPR2, GLIS3, GLT6D1, GNA14, GNAQ, GNE, GNG10, GOLGA1, GOLM1, GPR107, GRHPR, GRIN1, GRIN3A, GSN, GTF3C4, GTF3C5, HABP4, HACD4, HAUS6, HDHD3, HEMGN, HMCN2, HSD17B3, HSDL2, IARS1, IDNK, IER5L, IFT74, IGFBPL1, IL11RA, IL33, INIP, INSL6, INVS, IPPK, ISCA1, JAK2, KANK1, KCNT1, KCNV2, KDM4C, KIAA1958, KIF12, KIF24, KIF27, KLF4, KLF9, KYAT1, LAMC3, LHX2, LHX6, LINGO2, LMX1B, LPAR1, LRRC19, LRRC8A, LRSAM1, LURAP1L, MAMDC2, MAN1B1, MAPKAP1, MED27, MEGF9, MELK, MLANA, MLLT3, MOB3B, MORN5, MPDZ, MSANTD3, MSANTD3-TMEFF1, MTAP, MUSK, MVB12B, MYMK, MYORG, NAA35, NACC2, NAIF1, NANS, NCBP1, NCS1, NDUFA8, NEK6, NFIB, NFIL3, NFX1, NIBAN2, NINJ1, NMRK1, NOL8, NOTCH1, NPR2, NR4A3, NR5A1, NR6A1, NTMT1, NTNG2, NTRK2, NUDT2, NUP188, NUP214, NUTM2F, NUTM2G, ODF2, OGN, OLFM1, OLFML2A, OR1J2, ORM1, OSTF1, PALM2AKAP2, PAPPA, PAX5, PBX3, PCSK5, PDCD1LG2, PDCL, PGM5, PHF19, PHF2, PHYHD1, PIGO, PIP5K1B, PKN3, PLAA, PLGRKT, PLPPR1, POLE3, POLR1E, PPP6C, PRPF4, PRRC2B, PRRX2, PRSS3, PRUNE2, PRXL2C, PSAT1, PSIP1, PSMB7, PTAR1, PTBP3, PTCH1, PTGR1, PTGS1, PTPA, PTPDC1, PTPN3, PTPRD, PUM3, QNG1, QSOX2, RAB14, RABEPK, RABGAP1, RABL6, RAD23B, RALGDS, RALGPS1, RAPGEF1, RASEF, RC3H2, RCL1, RECK, RFX3, RGS3, RIC1, RIGI, RMI1, RNF20, RNF38, ROR2, RORB, RRAGA, RUSC2, RXRA, S1PR3, SARDH, SAXO1, SCAI, SECISBP2, SEMA4D, SETX, SH2D3C, SH3GL2, SHB, SHC3, SHOC1, SLC1A1, SLC24A2, SLC25A51, SLC27A4, SLC28A3, SLC31A1, SLC31A2, SLC35D2, SLC44A1, SLC71A2, SMARCA2, SMC2, SMC5, SMU1, SNAPC3, SNX30, SPATA31C1, SPATA31D1, SPATA31D4, SPATA31E1, SPATA6L, SPIN1, SPINK4, SPMIP6, SPOUT1, SPTAN1, SPTLC1, STKLD1, STOM, STRBP, STX17, STXBP1, SURF4, SUSD1, SVEP1, SWI5, SYK, TBC1D2, TDRD7, TEK, TEX10, TGFBR1, TJP2, TLE1, TLE4, TLN1, TLR4, TMC1, TMEFF1, TMEM245, TMEM268, TMEM38B, TMEM8B, TMOD1, TNC, TNFSF15, TNFSF8, TPRN, TRAF1, TRIM14, TRIM32, TRMO, TRMT10B, TRPM3, TRPM6, TSC1, TSTD2, TTC39B, TTLL11, TUT7, TXN, TXNDC8, TYRP1, UBAP1, UBAP2, UBE2R2, UBQLN1, UGCG, UHRF2, UNC13B, URM1, USP20, VAV2, VLDLR, VPS13A, WDR31, WDR38, WHRN, WNK2, XPA, ZBTB43, ZBTB5, ZCCHC7, ZDHHC21, ZFAND5, ZFP37, ZNF169, ZNF189, ZNF462, ZNF483, ZNF484, ZNF510, ZNF618, ZNF782, ZNF79, ZNF883, ZNG1A, ZNG1E

Column: mmc1.xlsx-R15H9-Indian; mmc1.xlsx-R15H9-Human
Genes (107): ABITRAM, ACO1, AIF1L, AK3, ANGPTL2, ANP32B, APTX, ARHGEF39, ATP6V1G1, AUH, B4GALT1, BICD2, BRD3, CAAP1, CD274, CDC37L1, CDK20, CENPP, CNTFR, CRAT, DAPK1, DIRAS2, DNAJC25, EEIG1, ELAVL2, FAM78A, FBP1, FBP2, FUBP3, FXN, GALNT12, GKAP1, GLE1, GLIPR2, GNA14, GNAQ, GTF3C4, HSD17B3, HSDL2, JAK2, KIAA1958, KLF9, LHX2, LPAR1, LRRC8A, MAMDC2, MED27, MOB3B, MTAP, NAA35, NAIF1, NFIL3, NIBAN2, NMRK1, NPR2, NTNG2, NTRK2, NUDT2, PALM2AKAP2, PDCD1LG2, PLAA, PLGRKT, PLPPR1, PRPF4, PSMB7, PTAR1, RAB14, RAD23B, RC3H2, RCL1, RIGI, RMI1, RNF20, RORB, RUSC2, SHC3, SLC1A1, SLC31A1, SLC71A2, SMU1, SNAPC3, SPTAN1, STOM, STRBP, STX17, STXBP1, SURF4, SYK, TDRD7, TLE1, TLR4, TMEM38B, TMOD1, TNFSF15, TNFSF8, TRAF1, TRIM32, TRMT10B, TXN, UBAP1, UGCG, URM1, VAV2, VLDLR, ZBTB5, ZCCHC7, ZNF189

Column: mmc1.xlsx-R16H17-Indian_Gene
Genes (177): AATF, ACACA, ACOX1, ADPRM, AIPL1, AKAP1, ALKBH5, APPBP2, ARMC7, ASIC2, ASPA, ATP5PD, ATPAF2, B9D1, BIRC5, BLTP2, BRCA1, CA10, CCDC42, CCDC47, CCL18, CCL3, CCL5, CCR7, CDC42EP4, CDK12, CDK5R1, CDK5RAP3, CDR2L, CNTNAP1, CNTROB, COG1, COX10, CRHR1, CRLF3, CRYBA1, CYB5D2, CYGB, CYTH1, DCAKD, DDX42, DDX5, DHRS11, DHRS7B, DLG4, DNAJC7, DRG2, DVL2, EZH1, FAM222B, FKBP10, FLCN, FN3KRP, FTSJ3, FXR2, GABARAP, GID4, GLOD4, GOSR1, GOSR2, HDAC5, HEXIM2, HLF, HNF1B, HOXB1, HS3ST3A1, ICAM2, IGF2BP1, IGFBP4, KCNJ2, KIF1C, KRT222, LASP1, LIG3, LSM12, LUC7L3, MAP2K3, MAP2K6, MAP3K14, MAP3K3, MED11, MED31, MED9, METTL2A, MGAT5B, MMD, MMP28, MRPL10, MRPS23, MRPS7, MYH1, MYH2, NAT9, NFE2L1, NKIRAS2, NLE1, NME1, NPTX1, NUFIP2, OGFOD3, OMG, ORMDL3, PAFAH1B1, PELP1, PGAP3, PGS1, PHB1, PHF12, PITPNA, PLSCR3, PMP22, PNPO, POLDIP2, PPM1D, PPP1R1B, PRKCA, PRPSAP1, PSMB3, PSMC5, PSMD12, RAB37, RAB5C, RBFOX3, RCVRN, RDM1, RETREG3, RHBDL3, RND2, RPAIN, RPL19, RPL27, SAP30BP, SARM1, SAT2, SCPEP1, SEC14L1, SHMT1, SKA2, SLC13A5, SLC43A2, SLC6A4, SMARCE1, SMG8, SNX11, SP2, SPOP, SRSF1, STX8, SYNRG, TBC1D16, TCAP, TMEM100, TMEM106A, TMEM11, TMEM220, TMEM94, TMEM97, TMIGD1, TNFAIP1, TNRC6C, TOM1L1, TOM1L2, TRIM37, TSPAN10, TVP23B, UTP6, VCF1, VMP1, WBP2, WSB1, WSCD1, XAF1, ZNF207, ZNF287, ZNF652, ZNHIT3, ZSWIM7

Column: mmc1.xlsx-R16H17-Human_Gene
Genes (571): AANAT, AARSD1, AATF, ABCA10, ABCA5, ABCA6, ABCA8, ABCA9, ABCC3, ABHD15, ABI3, ABR, ACACA, ACBD4, ACE, ACLY, ACOX1, ACSF2, ADAM11, ADAP2, ADORA2B, AFMID, AIPL1, AKAP1, AKAP10, ALDH3A1, ALDH3A2, ALKBH5, ALOX12, ALOX15, ALOX15B, ANKFN1, ANKFY1, ANKRD13B, ANKRD40, AP2B1, APOH, APPBP2, ARHGAP23, ARHGAP27, ARHGAP44, ARL17A, ARL17B, ARL4D, ARL5C, ARMC7, ARRB2, ARSG, ASIC2, ASPA, ATAD5, ATP1B2, ATP2A3, ATP5PD, AURKB, B4GALNT2, B9D1, BCAS3, BLMH, BLTP2, BPTF, BRCA1, BRIP1, C17orf67, C17orf78, C1QBP, C1QL1, CA10, CACNA1G, CACNB1, CACNG4, CALCOCO2, CAMKK1, CAMTA2, CARD14, CASC3, CBX4, CCDC200, CCDC40, CCDC42, CCDC47, CCL13, CCL5, CCL7, CCT6B, CD300A, CD300E, CD300LD, CD79B, CDC27, CDC42EP4, CDC6, CDK12, CDK5RAP3, CDRT4, CEP112, CEP95, CFAP52, CFAP97D1, CHCT1, CHD3, CISD3, CLDN7, CLEC10A, CLTC, COG1, COIL, COPS3, COPZ2, COX10, COX11, CPD, CRHR1, CRLF3, CRYBA1, CTC1, CTDNEP1, CYB561, CYTH1, DCAF7, DCAKD, DDX42, DDX5, DGKE, DHRS11, DHRS13, DHRS7B, DHRS7C, DHX40, DHX8, DLX4, DNAH17, DNAH2, DNAH9, DNAI2, DNAJC7, DPH1, DRC3, DUSP14, EFCAB13, EFCAB3, EFCAB5, EFNB3, EFTUD2, ELAC2, EME1, ENDOV, ENPP7, EPN2, EPN3, ERAL1, ERBB2, ERN1, ETV4, EVPL, EZH1, FAM117A, FAM20A, FAM222B, FBF1, FBXL20, FBXW10, FBXW10B, FDXR, FGF11, FLCN, FLII, FLOT2, FMNL1, FXR2, G6PC3, GAA, GAS7, GDPD1, GEMIN4, GGA3, GGNBP2, GHDC, GID4, GIP, GIT1, GJD3, GLP2R, GNA13, GOSR1, GPATCH8, GPR179, GPRC5C, GRB2, GRN, HAP1, HASPIN, HCRT, HDAC5, HEATR6, HEATR9, HELZ, HEXIM2, HLF, HNF1B, HOXB3, HROB, HS3ST3A1, HS3ST3B1, HSF5, ICAM2, IGF2BP1, IKZF3, INCA1, INPP5K, INTS2, ITGA3, ITGAE, ITGB3, ITGB4, JPT1, JUP, KANSL1, KAT7, KCNJ12, KCNJ16, KCNJ2, KCTD2, KDM6B, KIAA0753, KIF18B, KPNA2, KPNB1, KRT10, KRT222, KRT23, KRT25, KRT26, KRT28, KRT36, KSR1, LINC02210-CRHR1, LLGL1, LLGL2, LPO, LRRC37A, LRRC37A2, LRRC37A3, LRRC37B, LRRC46, LRRC59, LRRC75A, LSM12, LUC7L3, LYRM9, MAP2K3, MAP2K4, MAP2K6, MAP3K14, MAP3K3, MAPT, MBTD1, MED1, MED13, MED24, MED9, MEIOC, MEOX1, METTL16, METTL2A, MFSD11, MGAT5B, MIEF2, MIEN1, MIF4GD, MINK1, MLLT6, MMD, MNT, MPO, MPP3, MPRIP, MRC2, MRM1, MRPL38, MRPL45, MRPL58, MSI2, MSL1, MTMR4, MXRA7, MYBBP1A, MYH1, MYH10, MYH13, MYH2, MYH3, MYH4, MYH8, MYL4, MYO15A, MYO15B, MYO18A, MYO19, MYO1D, MYOCD, NAT9, NBR1, NCBP3, NCOR1, NDEL1, NF1, NFE2L1, NGFR, NHERF1, NKIRAS2, NLGN2, NLK, NLRP1, NME1-NME2, NMT1, NOL11, NPEPPS, NR1D1, NSF, NSRP1, NT5C3B, NT5M, NTN1, NUFIP2, NUP85, NXN, NXPH3, ODAD4, OR3A3, OSBPL7, OTOP2, OTOP3, P2RX5, PAFAH1B1, PCGF2, PCTP, PELP1, PEMT, PFAS, PGS1, PHF12, PHOSPHO1, PIGL, PIGS, PIGW, PIK3R5, PIK3R6, PIP4K2B, PIRT, PITPNA, PITPNC1, PITPNM3, PLEKHM1, PLXDC1, PMP22, PNPO, POLR2A, PPM1E, PPP1R1B, PRKAR1A, PRKCA, PRPF8, PRPSAP1, PRPSAP2, PRR11, PRR29, PSMC3IP, PSMD11, PSMD12, PTGES3L-AARSD1, PTRH2, PYY, RAB11FIP4, RAB34, RAB37, RAB5C, RABEP1, RAD51C, RAI1, RAP1GAP2, RARA, RASL10B, RBFOX3, RDM1, RETREG3, RFFL, RGS9, RHBDL3, RHOT1, RND2, RNF135, RNF157, RNF167, RNF213, RNF43, RPA1, RPAIN, RPH3AL, RPL19, RPL23, RPL26, RPTOR, RUNDC1, SAMD14, SAP30BP, SARM1, SCO1, SCPEP1, SCRN2, SDK2, SENP3, SEPTIN4, SERPINF2, SGCA, SGSM2, SHISA6, SHPK, SKA2, SKAP1, SLC13A2, SLC13A5, SLC16A5, SLC16A6, SLC25A19, SLC26A11, SLC38A12, SLC39A11, SLC43A2, SLC46A1, SLC47A1, SLC47A2, SLC4A1, SLC5A10, SLC6A4, SLFN12, SLFN12L, SLFN13, SMARCD2, SMCR8, SMG6, SMG8, SMURF2, SMYD4, SNX11, SOCS7, SOX9, SP2, SP6, SPAG7, SPAG9, SPATA20, SPATA22, SPECC1, SPHK1, SPNS2, SPNS3, SPOP, SRCIN1, SREBF1, SRP68, SRR, SSH2, ST6GALNAC1, ST6GALNAC2, STAC2, STAT3, STAT5B, STRADA, STX8, STXBP4, SUMO2, SUPT4H1, SUPT6H, SUZ12, SYNGR2, SYNRG, TAC4, TACO1, TADA2A, TAF15, TANC2, TAOK1, TBC1D16, TBC1D3, TBC1D3C, TBC1D3F, TBC1D3H, TBC1D3K, TBC1D3L, TBX2, TBX21, TBX4, TEX14, TEX2, THRA, TIMP2, TK1, TLK2, TM4SF5, TMC6, TMC8, TMEM102, TMEM106A, TMEM132E, TMEM92, TMEM94, TMEM97, TMIGD1, TNFAIP1, TNFRSF13B, TNFSF12, TNFSF12-TNFSF13, TNK1, TNRC6C, TOM1L1, TOM1L2, TOP3A, TP53I13, TRAF4, TRIM37, TRPV1, TRPV2, TRPV3, TSR1, TTC19, TTLL6, TTYH2, TUBD1, TUBG1, TUBG2, TVP23B, TVP23C, TVP23C-CDRT4, UBE2G1, UBE2O, UBE2Z, UBTF, ULK2, UNC13D, UNK, USH1G, USP32, USP43, USP6, UTP18, UTP6, VAT1, VCF1, VMA12, VMP1, VPS53, VTN, WBP2, WDR81, WFIKKN2, WIPF2, WIPI1, WNT3, WNT9B, WRAP53, WSB1, WSCD1, YPEL2, ZNF18, ZNF287, ZNF624, ZNF652, ZNHIT3, ZSWIM7, ZZEF1

Column: mmc1.xlsx-R16H17-Indian; mmc1.xlsx-R16H17-Human
Genes (117): AATF, ACACA, ACOX1, AIPL1, AKAP1, ALKBH5, APPBP2, ARMC7, ASIC2, ASPA, ATP5PD, B9D1, BLTP2, BRCA1, CA10, CCDC42, CCDC47, CCL5, CDC42EP4, CDK12, CDK5RAP3, COG1, COX10, CRHR1, CRLF3, CRYBA1, CYTH1, DCAKD, DDX42, DDX5, DHRS11, DHRS7B, DNAJC7, EZH1, FAM222B, FLCN, FXR2, GID4, GOSR1, HDAC5, HEXIM2, HLF, HNF1B, HS3ST3A1, ICAM2, IGF2BP1, KCNJ2, KRT222, LSM12, LUC7L3, MAP2K3, MAP2K6, MAP3K14, MAP3K3, MED9, METTL2A, MGAT5B, MMD, MYH1, MYH2, NAT9, NFE2L1, NKIRAS2, NUFIP2, PAFAH1B1, PELP1, PGS1, PHF12, PITPNA, PMP22, PNPO, PPP1R1B, PRKCA, PRPSAP1, PSMD12, RAB37, RAB5C, RBFOX3, RDM1, RETREG3, RHBDL3, RND2, RPAIN, RPL19, SAP30BP, SARM1, SCPEP1, SKA2, SLC13A5, SLC43A2, SLC6A4, SNX11, SP2, SPOP, STX8, SYNRG, TBC1D16, TMEM106A, TMEM94, TMEM97, TMIGD1, TNFAIP1, TNRC6C, TOM1L1, TOM1L2, TRIM37, TVP23B, UTP6, VCF1, VMP1, WBP2, WSB1, WSCD1, ZNF287, ZNF652, ZNHIT3, ZSWIM7

Column: mmc1.xlsx-R17H13-Indian_Gene
Genes (60): ABHD13, ALG11, ALG5, ALOX5AP, ANKRD10, ARL11, CCDC122, CDK8, CHAMP1, COMMD6, CRYL1, CSNK1A1L, DNAJC3, ELF1, ESD, EXOSC8, FBXL3, GTF2F2, HTR2A, ITM2B, KATNAL1, KCTD12, KLF12, KLHL1, LACC1, LCP1, LHFPL6, LNX2, LPAR6, MTMR6, MTRF1, NAA16, PCDH17, PCDH9, POMP, PSPC1, RAP2A, RB1, RCBTB1, RFC3, RGCC, RXFP2, SLC15A1, SLC7A1, SLITRK5, SMAD9, STARD13, STK24, STOML3, TBC1D4, TEX26, TEX30, TPT1, UBAC2, UBL3, UCHL3, UFM1, URAD, WASF3, ZMYM2

Column: mmc1.xlsx-R17H13-Human_Gene
Genes (248): ABCC4, ABHD13, ADPRHL1, AKAP11, ALG11, ALG5, ALOX5AP, AMER2, ARHGEF7, ATP11A, ATP12A, ATP7B, ATP8A2, B3GLCT, BIVM, BIVM-ERCC5, BORA, BRCA2, C13orf42, C1QTNF9, CAB39L, CBY2, CCDC122, CCDC169, CCDC169-SOHLH2, CCDC70, CCNA1, CDADC1, CDK8, CKAP2, CLDN10, CLN5, CLYBL, CNMD, COG3, COG6, COL4A1, COL4A2, COMMD6, CPAP, CPB2, CRYL1, DACH1, DAOA, DCLK1, DGKH, DHRS12, DIAPH3, DIS3, DLEU7, DNAJC15, DNAJC3, DOCK9, DZIP1, EBPL, EDNRB, EEF1AKMT1, EFNB2, ELF1, ENOX1, EPSTI1, ERCC5, ERICH6B, ESD, EXOSC8, F7, FAM124A, FAM216B, FARP1, FBXL3, FGF14, FGF9, FLT1, FLT3, FNDC3A, FOXO1, FREM2, FRY, GGACT, GJA3, GJB6, GPALPP1, GPC5, GPC6, GTF2F2, GTF3A, HNRNPA1L2, HS6ST3, HSPH1, HTR2A, IFT88, IL17D, INTS6, IPO5, IRS2, ITGBL1, ITM2B, KATNAL1, KBTBD6, KCNRG, KCTD4, KL, KLF12, KLF5, KLHL1, KPNA3, LATS2, LCP1, LHFPL6, LMO7, LNX2, LPAR6, LRCH1, LRRC63, LRTM3, MBNL2, MED4, MEDAG, METTL21C, MICU2, MIPEP, MPHOSPH8, MRPL57, MRPS31, MTIF3, MTMR6, MTRF1, MTUS2, MYCBP2, MYO16, MZT1, N4BP2L1, N4BP2L2, NAA16, NALCN, NALF1, NBEA, NDFIP2, NEK3, NEK5, NUDT15, NUFIP1, NUP58, OBI1, OLFM4, OXGR1, PAN3, PARP4, PCCA, PCDH17, PCDH9, PCID2, PDS5B, PDX1, PHF11, PIBF1, POGLUT2, POLR1D, POMP, POSTN, PROSER1, PRR20A, PRR20B, PRR20C, PRR20D, PRR20E, PSPC1, RAP2A, RASL11A, RB1, RBM26, RCBTB1, RCBTB2, RFC3, RFXAP, RNASEH2B, RNF17, RNF6, RUBCNL, RXFP2, SACS, SAP18, SCEL, SERP2, SERTM1, SETDB2, SGCG, SIAH3, SKA3, SLAIN1, SLC10A2, SLC15A1, SLC25A15, SLC25A30, SLC46A3, SLC7A1, SLITRK1, SLITRK5, SMAD9, SMIM2, SOHLH2, SPACA7, SPART, SPATA13, SPRYD7, STARD13, STK24, STOML3, SUCLA2, SUGT1, SUPT20H, TBC1D4, TDRD3, TEX26, TGDS, THSD1, TM9SF2, TMEM272, TMTC4, TNFRSF19, TNFSF11, TNFSF13B, TPP2, TPT1, TPTE2, TRIM13, TRPC4, TSC22D1, TUBGCP3, UBAC2, UBL3, UCHL3, UFM1, UGGT2, USP12, USPL1, VPS36, VWA8, WASF3, WBP4, WDFY2, XPO4, ZAR1L, ZC3H13, ZDHHC20, ZIC2, ZMYM2, ZMYM5

Column: mmc1.xlsx-R17H13-Indian; mmc1.xlsx-R17H13-Human
Genes (50): ABHD13, ALG11, ALG5, ALOX5AP, CCDC122, CDK8, COMMD6, CRYL1, DNAJC3, ELF1, ESD, EXOSC8, FBXL3, GTF2F2, HTR2A, ITM2B, KATNAL1, KLF12, KLHL1, LCP1, LHFPL6, LNX2, LPAR6, MTMR6, MTRF1, NAA16, PCDH17, PCDH9, POMP, PSPC1, RAP2A, RB1, RCBTB1, RFC3, RXFP2, SLC15A1, SLC7A1, SLITRK5, SMAD9, STARD13, STK24, STOML3, TBC1D4, TPT1, UBAC2, UBL3, UCHL3, UFM1, WASF3, ZMYM2

Column: mmc1.xlsx-R18H18-Indian_Gene; mmc3.xlsx-R18-Indian_Gene
Genes (60): ACAA2, AQP4, ATP5F1A, B4GALT6, CBLN2, CD226, CDH7, CHST9, CNDP2, CYB5A, DOK6, FHOD3, GALNT1, IMPA2, IMPACT, KDSR, LDLRAD4, LMAN1, MAPK4, MAPRE2, MC5R, MIMS1, MYL12A, MYL12B, NAPG, NDC80, NDUFV2, NETO1, NOL4, PSMG2, RAB31, RBBP8, RIT2, RNF152, ROCK1, RPRD1A, SERPINB10, SERPINB11, SKA1, SLC66A2, SMAD2, SMAD4, SMCHD1, SNRPD1, SS18, ST8SIA5, SYT4, THOC1, TMX3, TPGS2, TWSG1, TXNL1, TXNL4A, TYMS, USP14, VPS4B, YES1, ZBTB14, ZNF24, ZNF397

Column: mmc1.xlsx-R18H18-Human_Gene
Genes (204): ACAA2, ADCYAP1, AFG3L2, AKAIN1, ALPK2, ANKRD12, ANKRD29, ANKRD62, APCDD1, AQP4, ARHGAP28, ARK2C, ARK2N, ASXL3, ATP5F1A, ATP8B1, B4GALT6, BCL2, BOD1L2, C18orf54, C18orf63, CABLES1, CABYR, CBLN2, CCBE1, CCDC102B, CCDC178, CCDC68, CD226, CDH19, CDH2, CDH20, CDH7, CELF4, CEP192, CEP76, CFAP53, CHST9, CLUL1, CNDP1, CNDP2, COLEC12, CPLX4, CTAGE1, CTIF, CYB5A, DCC, DIPK1C, DLGAP1, DOK6, DSC1, DSC2, DSC3, DSG1, DSG2, DSG3, DSG4, DTNA, DYM, ELAC1, ELOA2, ELP2, EMILIN2, ENOSF1, EPB41L3, EPG5, ESCO1, FBXO15, FECH, FHOD3, GALNT1, GALR1, GAREM1, GATA6, GNAL, GREB1L, HAUS1, HDHD2, HRH4, IER3IP1, IMPA2, INO80C, KATNAL2, KCTD1, KIAA1328, KLHL14, L3MBTL4, LAMA1, LAMA3, LDLRAD4, LIPG, LOXHD1, LPIN2, MALT1, MAPK4, MAPRE2, MBD1, MBD2, MBP, MC2R, ME2, MEP1B, MEX3C, MIB1, MOCOS, MPPE1, MRO, MTCL1, MYL12A, MYL12B, MYO5B, MYOM1, NAPG, NARS1, NDC80, NDUFV2, NEDD4L, NETO1, NOL4, NPC1, ONECUT2, OSBPL1A, PHLPP1, PIAS2, PIEZO2, PIGN, PIK3C3, POLI, PPP4R1, PRELID3A, PSMA8, PSMG2, PSTPIP2, PTGR3, PTPN2, PTPRM, RAB12, RAB27B, RAB31, RALBP1, RBBP8, RELCH, RIOK3, RIT2, RMC1, RNF125, RNF138, RNF152, RNMT, ROCK1, RPRD1A, RTTN, SEC11C, SEH1L, SERPINB10, SERPINB13, SERPINB2, SERPINB4, SERPINB5, SERPINB8, SETBP1, SIGLEC15, SKOR2, SLC14A1, SLC14A2, SLC35D4, SLC39A6, SMAD2, SMAD7, SMCHD1, SNRPD1, SOCS6, SPIRE1, SS18, ST8SIA3, ST8SIA5, STARD6, SYT4, TAF4B, TCF4, TGIF1, THOC1, TIMM21, TMX3, TNFRSF11A, TPGS2, TRAPPC8, TSHZ1, TTC39C, TWSG1, TXNL1, TYMS, USP14, VAPA, VPS4B, WDR7, YES1, ZBTB7C, ZCCHC2, ZNF236, ZNF407, ZNF516, ZNF521, ZNF532

Column: mmc1.xlsx-R18H18-Indian; mmc1.xlsx-R18H18-Human
Genes (46): ACAA2, AQP4, ATP5F1A, B4GALT6, CBLN2, CD226, CDH7, CHST9, CNDP2, CYB5A, DOK6, FHOD3, GALNT1, IMPA2, LDLRAD4, MAPK4, MAPRE2, MYL12A, MYL12B, NAPG, NDC80, NDUFV2, NETO1, NOL4, PSMG2, RAB31, RBBP8, RIT2, RNF152, ROCK1, RPRD1A, SERPINB10, SMAD2, SMCHD1, SNRPD1, SS18, ST8SIA5, SYT4, THOC1, TMX3, TWSG1, TXNL1, TYMS, USP14, VPS4B, YES1

Column: mmc1.xlsx-R19H19-Indian_Gene
Genes (100): ABHD8, ACTN4, ADAMTS10, ADGRE2, AKAP8L, AKT2, AP1M1, AP2A1, APOC2, ARMC6, ATP1A3, B9D2, BABAM1, BAX, CEBPG, CLIP3, COQ8B, COX6B1, CYP2B6, CYP4F22, CYP4F8, DHPS, DMPK, DNM2, EEF2, EGLN2, ETFB, FKBP8, FKRP, GARRE1, GNA11, GYS1, HACL2, HNRNPL, HSH2D, KCTD15, KDELR1, KDM4B, KLF1, KLHL26, KLK5, LDLR, LILRB1, LRP3, LSM14A, MEF2B, NAPA, NECTIN2, NLRP11, NLRP5, NLRP7, NLRP8, NOSIP, NUDT19, OLFM2, OPA3, PAFAH1B3, PGPEP1, PLD3, PLEKHF1, PPAN, PPP2R1A, PRPF31, PVR, R3HDM4, RAB3A, RAB3D, RBM42, RPL28, RPS15, RPS5, RPS9, RUVBL2, SERTAD3, SGTA, SIGLEC5, SIGLECL1, SLC25A23, SLC25A42, SLC7A9, SNRNP70, SNRPA, SPINT2, SUPT5H, TMED1, TMEM147, TMEM205, TMEM91, TNPO2, UBE2M, WDR83, WDR83OS, ZNF175, ZNF177, ZNF304, ZNF507, ZNF787, ZNF790, ZNF805, ZSCAN5A

Column: mmc1.xlsx-R19H19-Human_Gene
Genes (534): ABCA7, ABHD8, ACER1, ACP7, ACSBG2, ACTN4, ADAMTS10, ADGRE1, ADGRE3, AKAP8L, AKT2, ALKBH6, ALKBH7, ANGPTL4, ANKRD24, ANKRD27, AP1M1, AP1M2, AP2A1, AP2S1, AP3D1, APC2, APLP1, ARHGAP35, ARHGEF1, ARHGEF18, ARMC6, ARRDC2, ARRDC5, ATP13A1, ATP8B3, BAX, BCAT2, BCKDHA, BLVRB, BRD4, BTBD2, C19orf25, C19orf44, C19orf47, C19orf73, C3, CACNA1A, CACNG8, CADM4, CALR3, CAPN12, CAPS, CARM1, CASP14, CATSPERD, CATSPERG, CBARP, CCDC9, CCL25, CD22, CD33, CDC42EP5, CEACAM1, CEACAM16, CEACAM20, CEACAM21, CEACAM3, CEACAM4, CEACAM6, CEP89, CERS1, CERS4, CHERP, CHST8, CIC, CKM, CLASRP, CLEC17A, CLIP3, CLPTM1, COL5A3, COPE, COQ8B, COX6B1, CPAMD8, CRTC1, CRX, CTU1, CYP2A13, CYP2B6, CYP2F1, CYP2S1, CYP4F11, CYP4F22, CYP4F3, CYTH2, DEDD2, DKKL1, DMKN, DNASE2, DNM2, DNMT1, DOCK6, DOT1L, DPF1, EIF3K, ELANE, ELAVL1, ELAVL3, ELL, EMC10, EML2, EPS15L1, EPS8L1, ERCC1, ERCC2, ERF, ETFB, ETHE1, EXOC3L2, EXOSC5, FAM187B, FAM32A, FARSA, FBXO17, FBXO27, FCAR, FCGBP, FCHO1, FEM1A, FFAR2, FGF21, FIZ1, FKBP8, FKRP, FTL, FUT2, FXYD1, FXYD5, FXYD7, GAPDHS, GARIN5A, GARRE1, GATAD2A, GCDH, GDF1, GET3, GIPR, GMIP, GNA15, GNG7, GP6, GPATCH1, GPR108, GPR4, GRAMD1A, GRIK5, GRIN3B, GRWD1, GSK3A, GYS1, HAS1, HAUS5, HDGFL2, HIF3A, HIPK4, HNRNPL, HNRNPM, HNRNPUL1, HOOK2, HPN, HSD17B14, HSPB6, ICAM1, IGFLR1, IGSF23, IL12RB1, IL27RA, ILF3, INSR, ITPKC, JAK3, KANK2, KASH5, KCNJ14, KCNN1, KCNN4, KCTD15, KDELR1, KDM4B, KIR2DL3, KIR3DL3, KLHL26, KLK8, KMT5C, LAIR1, LDLR, LENG8, LIPE, LMNB2, LMTK3, LONP1, LRFN3, LRP3, LRRC25, LRRC4B, LRRC8E, LSM14A, LSR, LTBP4, LYL1, LYPD3, LYPD5, MAG, MAP1S, MAP2K2, MAP3K10, MARK4, MAST1, MAST3, MAU2, MCOLN1, MED25, MED26, MEGF8, MIER2, MISP, MOB3A, MPV17L2, MRI1, MUC16, MVB12A, MYH14, MYO1F, MYO9B, NACC1, NCAN, NCLN, NCR1, NDUFA11, NDUFA13, NDUFA3, NDUFB7, NDUFS7, NECTIN2, NFIC, NFIX, NFKBID, NIBAN3, NLRP12, NLRP2, NLRP4, NLRP5, NLRP7, NLRP8, NMRK2, NOP53, NOSIP, NOTCH3, NOVA2, NPAS1, NPHS1, NTN5, NUCB1, NUDT19, NWD1, OCEL1, OLFM2, OPA3, OSCAR, PAFAH1B3, PAK4, PBX4, PDCD2L, PDCD5, PDE4A, PEAK3, PEPD, PGLS, PGLYRP2, PGPEP1, PHLDB3, PIN1, PIP5K1C, PKN1, PLA2G4C, PLEKHA4, PLEKHG2, PLIN3, PLPP2, PLPPR2, PNPLA6, POU2F2, PPFIA3, PPP1R12C, PPP1R13L, PPP1R37, PPP2R1A, PPP5C, PRAM1, PRKD2, PRODH2, PROSER3, PRR12, PRR36, PRX, PSG3, PSG4, PSG9, PSMC4, PSMD8, PTPRH, PTPRS, QPCTL, RAB3A, RAB4B, RANBP3, RASAL3, RASGRP4, RASIP1, RAVER1, RBM42, RDH8, RELB, RFX2, RFXANK, RGS9BP, RHPN2, RINL, RLN3, RNASEH2A, RPL36, RPS5, RPSA2, RTN2, RUVBL2, RYR1, SACK1E, SAE1, SAFB2, SAMD4B, SARS2, SBK2, SBK3, SCN1B, SELENOV, SEMA6B, SH3GL1, SIGLEC10, SIGLEC7, SIGLECL1, SIN3B, SIPA1L3, SIRT6, SLC17A7, SLC1A6, SLC25A41, SLC25A42, SLC44A2, SLC7A9, SMARCA4, SMG9, SNRNP70, SNRPA, SNRPD2, SPACA4, SPACA6, SPC24, SPHK2, SPIB, SPINT2, SPMAP2, SPTBN4, SSC5D, STRN4, STX10, SUGP1, SUGP2, SULT2B1, SUPT5H, SYCE2, SYCN, SYDE1, SYT3, TBCB, TDRD12, TEAD2, TECR, TEKTL1, TEX101, THAP8, TJP3, TLE2, TMEM143, TMEM147, TMEM161A, TMEM259, TMEM59L, TMEM91, TNNT1, TNPO2, TOMM40, TPM4, TRAPPC6A, TRIP10, TRPM4, TSPAN16, TYK2, TYROBP, UBA2, UBA52, UHRF1, UNC13A, UPF1, USF2, USP29, VASP, VAV1, VMAC, VRK3, WDR62, WDR83, WDR87, WDR88, WTIP, ZC3H4, ZFP14, ZFP28, ZFP82, ZFR2, ZIM2, ZIM3, ZNF100, ZNF112, ZNF114, ZNF132, ZNF146, ZNF160, ZNF175, ZNF181, ZNF20, ZNF208, ZNF223, ZNF225, ZNF229, ZNF234, ZNF253, ZNF257, ZNF260, ZNF274, ZNF28, ZNF30, ZNF302, ZNF331, ZNF345, ZNF350, ZNF383, ZNF416, ZNF417, ZNF418, ZNF419, ZNF420, ZNF430, ZNF431, ZNF432, ZNF460, ZNF461, ZNF468, ZNF470, ZNF471, ZNF480, ZNF490, ZNF527, ZNF529, ZNF540, ZNF544, ZNF554, ZNF558, ZNF559, ZNF559-ZNF177, ZNF563, ZNF564, ZNF565, ZNF566, ZNF567, ZNF568, ZNF571, ZNF573, ZNF577, ZNF578, ZNF582, ZNF583, ZNF585A, ZNF586, ZNF587, ZNF600, ZNF607, ZNF610, ZNF611, ZNF616, ZNF625, ZNF627, ZNF667, ZNF677, ZNF681, ZNF69, ZNF700, ZNF701, ZNF708, ZNF714, ZNF728, ZNF730, ZNF738, ZNF765, ZNF773, ZNF776, ZNF780A, ZNF780B, ZNF787, ZNF790, ZNF791, ZNF793, ZNF799, ZNF8, ZNF808, ZNF813, ZNF814, ZNF816, ZNF816-ZNF321P, ZNF83, ZNF836, ZNF841, ZNF846, ZNF850, ZNF865, ZNF878, ZNF91, ZNF93

Column: mmc1.xlsx-R19H19-Indian; mmc1.xlsx-R19H19-Human
Genes (57): ABHD8, ACTN4, ADAMTS10, AKAP8L, AKT2, AP1M1, AP2A1, ARMC6, BAX, CLIP3, COQ8B, COX6B1, CYP2B6, CYP4F22, DNM2, ETFB, FKBP8, FKRP, GARRE1, GYS1, HNRNPL, KCTD15, KDELR1, KDM4B, KLHL26, LDLR, LRP3, LSM14A, NECTIN2, NLRP5, NLRP7, NLRP8, NOSIP, NUDT19, OLFM2, OPA3, PAFAH1B3, PGPEP1, PPP2R1A, RAB3A, RBM42, RPS5, RUVBL2, SIGLECL1, SLC25A42, SLC7A9, SNRNP70, SNRPA, SPINT2, SUPT5H, TMEM147, TMEM91, TNPO2, WDR83, ZNF175, ZNF787, ZNF790

Column: mmc1.xlsx-R20H16-Indian_Gene
Genes (105): ADAT1, ARL2BP, ATXN1L, CACNG3, CARHSP1, CBFB, CCNF, CDH11, CDH13, CDH8, CDR2, CES5A, CFDP1, CHMP1A, CKLF, CLEC18A, CMTR2, COTL1, COX4I1, CPNE2, CREBBP, CTRB1, CYB5B, DEXI, DHX38, DOK4, DRC4, DYNLRB2, E2F4, EEF2KMT, EMC8, EMP2, FA2H, FAM234A, FBXL19, FBXO31, FLYWCH2, GDE1, GFOD2, GNAO1, HAS3, HMOX2, HSBP1, HSDL1, IL34, INO80E, IQCK, IRF8, KARS1, KIAA0513, LCMT1, LITAF, MEIOB, METTL22, MPHOSPH6, NAA60, NAE1, NDE1, NETO2, NMRAL1, NOB1, NQO1, NUDT7, PAGR1, PHKB, PLA2G15, POLR2C, PPP4C, PRKCB, PSKH1, PSMD7, RANBP10, RMI2, RNF40, RPGRIP1L, RRN3, SEC14L5, SGF29, SIAH1, SLC38A7, SLC6A2, SNN, SNX20, ST3GAL2, SYNGR3, TGFB1I1, TIGD7, TMC7, TMEM204, TMEM219, TMEM231, TPPP3, UBFD1, UBN1, UQCRC2, VAC14, VPS4A, WWP2, ZC3H7A, ZFP1, ZNF200, ZNF263, ZNF668, ZNF821, ZNRF1

Column: mmc1.xlsx-R20H16-Human_Gene
Genes (391): AARS1, ABAT, ABCA3, ABCC1, ABCC11, ABCC12, ACSM1, ACSM2A, ACSM2B, ACSM3, ACSM5, ADAMTS18, ADAT1, ADCY7, ADCY9, ADGRG1, ADGRG3, ADGRG5, AMDHD2, AMFR, AP1G1, APOBR, ARHGAP17, ATF7IP2, ATMIN, ATP2C2, ATP6V0D1, AXIN1, BCKDK, BCL7C, BCO1, BEAN1, BICDL2, BMERB1, BRD7, BRICD5, C16orf46, C16orf54, C16orf78, C16orf82, C16orf86, C16orf96, CA5A, CA7, CACNG3, CALB2, CAPN15, CARHSP1, CARMIL2, CBFB, CCDC102A, CCL17, CCL22, CCNF, CCP110, CDH1, CDH11, CDH13, CDH16, CDH3, CDH5, CDH8, CDIP1, CDYL2, CENPN, CEP20, CES1, CES4A, CES5A, CETP, CFAP20, CFAP263, CFDP1, CHD9, CHST4, CHST6, CHTF8, CIAPIN1, CIBAR2, CIITA, CKLF, CKLF-CMTM1, CLCN7, CLEC16A, CLEC18B, CLEC19A, CLMB, CMIP, CMTM3, CMTM4, CNGB1, CNOT1, CNTNAP4, COG4, COG7, COG8, COQ9, CORO7, CORO7-PAM16, COTL1, CPNE2, CPPED1, CRAMP1, CREBBP, CRISPLD2, CRYM, CSNK2A2, CTCF, CTRB1, CYB5B, CYLD, DCTN5, DCUN1D3, DDX19B, DEXI, DHODH, DHX38, DNAH3, DNAJA2, DNAJA3, DOK4, DRC7, DUS2, DYNC1LI2, DYNLRB2, EARS2, EDC4, EEF2K, EIF3C, EIF3CL, EMC8, EMP2, ERCC4, ERI2, ERN2, ESRP2, FA2H, FAHD1, FAM234A, FBRS, FHOD1, FLYWCH2, FOXC2, FTO, FUS, GABARAPL2, GAN, GCSH, GDE1, GFOD2, GGA2, GINS2, GLG1, GLIS2, GLYR1, GNAO1, GOT2, GP2, GPR139, GPT2, GRIN2A, GSE1, GSG1L, GSPT1, GTF3C1, HDIP1, HEATR3, HMOX2, HP, HPR, HS3ST2, HS3ST4, HSBP1, HSD17B2, HSDL1, HYDIN, IFT140, IFT38, IL21R, IL34, IL4R, IQCK, IRF8, IST1, ITFG1, ITGAD, ITGAL, ITGAM, ITGAX, JPH3, KATNB1, KATNIP, KCNG4, KCTD13, KCTD19, KCTD5, KIAA0513, KIFC3, KLHDC4, KLHL36, KNOP1, LCMT1, LITAF, LMF1, LONP2, LPCAT2, LRRC36, LUC7L, MAF, MARF1, MBTPS1, MEAK7, MEIOB, METTL22, MGRN1, MLKL, MMP2, MMP25, MON1B, MOSMO, MPHOSPH6, MRTFB, MT1F, MTHFSD, MTSS2, MYH11, MYLK3, N4BP1, NAA60, NAE1, NDE1, NDRG4, NDUFAB1, NECAB2, NETO2, NFAT5, NFATC3, NIP7, NKD1, NLRC3, NLRC5, NMRAL1, NOD2, NOMO1, NOXO1, NPIPA1, NPIPA5, NPRL3, NQO1, NSMCE1, NUBP1, NUDT21, NUDT7, NUP93, NUTF2, OGFOD1, ORC6, OSGIN1, PALB2, PARN, PDILT, PDP2, PDPR, PDZD9, PHKB, PHKG2, PHLPP2, PKD1, PKD1L2, PKD1L3, PLA2G15, PLCG2, PLK1, PLLP, PMFBP1, PMM2, POLR2C, POLR3K, PPL, PRKCB, PRMT7, PRSS27, PSKH1, RAB11FIP3, RABEP2, RANBP10, RBFOX1, RBL2, RFWD3, RHBDF1, RNF40, RNPS1, ROGDI, RPGRIP1L, RSPRY1, SALL1, SCNN1B, SCNN1G, SDR42E1, SEC14L5, SETD1A, SEZ6L2, SF3B3, SHCBP1, SHISA9, SIAH1, SLC12A3, SLC12A4, SLC38A7, SLC38A8, SLC5A11, SLC6A2, SLC7A5, SLC7A6, SLC9A5, SLX4, SMG1, SMIM22, SMPD3, SNN, SNTB2, SNX20, SNX29, SPSB3, SRCAP, SRL, SRRM2, ST3GAL2, STX1B, SYT17, TANGO6, TAOK2, TBC1D10B, TEKT5, TENT4B, TERB1, TERF2IP, TGFB1I1, THUMPD1, TIGD7, TK2, TMC5, TMC7, TMED6, TMEM170A, TMEM204, TMEM231, TNRC6A, TOX3, TRAP1, TSNAXIP1, TVP23A, TXNDC11, TXNL4B, UBFD1, UMOD, UQCRC2, USP10, USP31, USP7, UTP4, VAC14, VASN, VAT1L, VKORC1, VPS35, VPS35L, VWA3A, WDR59, WFDC1, WWOX, WWP2, XPO6, XYLT1, ZC3H18, ZC3H7A, ZCCHC14, ZDHHC7, ZFHX3, ZFP1, ZFPM1, ZNF174, ZNF19, ZNF200, ZNF23, ZNF263, ZNF423, ZNF500, ZNF668, ZNF821, ZNRF1

Column: mmc1.xlsx-R20H16-Indian; mmc1.xlsx-R20H16-Human
Genes (76): ADAT1, CACNG3, CARHSP1, CBFB, CCNF, CDH11, CDH13, CDH8, CES5A, CFDP1, CKLF, COTL1, CPNE2, CREBBP, CTRB1, CYB5B, DEXI, DHX38, DOK4, DYNLRB2, EMP2, FA2H, FAM234A, FLYWCH2, GDE1, GFOD2, GNAO1, HMOX2, HSBP1, HSDL1, IL34, IQCK, IRF8, KIAA0513, LCMT1, LITAF, MEIOB, METTL22, MPHOSPH6, NAE1, NDE1, NETO2, NMRAL1, NQO1, NUDT7, PHKB, PLA2G15, POLR2C, PRKCB, PSKH1, RANBP10, RNF40, RPGRIP1L, SEC14L5, SIAH1, SLC38A7, SLC6A2, SNN, SNX20, ST3GAL2, TGFB1I1, TIGD7, TMC7, TMEM204, TMEM231, UBFD1, UQCRC2, VAC14, WWP2, ZC3H7A, ZFP1, ZNF200, ZNF263, ZNF668, ZNF821, ZNRF1

Column: mmc1.xlsx-RXHX-Indian_Gene
Genes (146): ACE2, ACSL4, AIFM1, AMELX, AP1S2, APEX2, APLN, APOO, AR, ARHGEF6, ARMCX3, ASB11, ATG4A, ATP6AP2, BRS3, CASK, CCDC160, CD40LG, CD99L2, CHRDL1, CHST7, CITED1, CLIC2, CLTRN, CMC4, CXCR3, DKC1, DLG3, DRP2, DYNLT3, EDA2R, EFNB1, EIF1AX, F9, FAM199X, FAM3A, FATE1, FGF13, FGF16, FOXP3, G6PD, GEMIN8, GLRA2, GPC4, GPM6B, GPR34, GPRASP3, GRPR, HDAC6, HUWE1, IGBP1, INTS6L, ITM2A, KLHL15, KRABD4, L1CAM, LAMP2, LHFPL1, MAGEB1, MAGEB10, MAGED2, MECP2, MORC4, MOSPD1, MPP1, MSN, MTCP1, MTM1, NDP, NDUFA1, NKAP, NKRF, NLGN4Y, NONO, NSDHL, NXT2, OCRL, OPHN1, P2RY10, PABPC5, PCDH19, PCYT1B, PDHA1, PGK1, PHKA1, PIGA, PIR, PLAC1, PLS3, PNMA3, PNPLA4, PRDX4, PRKX, PRPS1, PRRG1, RAB33A, RAB39B, RAB40AL, RAB9A, RAP2C, RBBP7, RBM3, RBM41, RBMX2, RGN, RLIM, RNF113A, RNF128, RP2, RPS4Y1, RRAGB, RTL8B, RTL8C, SASH3, SAT1, SCML2, SERPINB6, SH2D1A, SH3BGRL, SLC25A14, SLITRK2, SNX12, STK26, SUV39H1, SYP, TBC1D25, TENT5D, TFE3, THOC2, TKTL1, TLR8, TMEM164, TMEM185A, TMEM255A, TMEM47, TSC22D3, TSPAN7, UBL4A, UPF3B, UPRT, WDR44, WDR45, ZBTB33, ZC4H2, ZDHHC15, ZMYM3
